Gene lists read by software from the paper's tables and supplementary files (Rummagene). Names were converted to human gene symbols, whatever the organism studied; row order is not kept.

Genes (18): ACAN, CHST1, CHST3, COL1A1, COL2A1, EGFR, GAPDH, GHR, HAPLN1, IGF1R, IHH, LUM, PAX1, PAX9, SLC26A2, SOX9, TGFBR1, VCAN
Column: ijmsv16p0221.nxml--Name_of_gene

Paper: PMC6367535
